Paper: PMC8643506
Source: Rummagene, which extracts columns of genes from supplementary tables. Genes are given as human symbols even where the study used another organism, and not in the table's order.

Column: supplementary_data_ddab207.docx-1-Name
Caption: 20% when compared to cells treated with the vehicle dimethyl sulfoxide (DMSO) (Fig. 1A, **Supplementary Material, Table S1**)  Click here for additional data file
Genes (11): H6PD IDH1 MFN2 LDHA MFN1 SOD2 SOD1 OPA1 HADHA MDH2 ENO1
